Paper: PMC5771075
Source: Rummagene, which extracts columns of genes from supplementary tables. Genes are given as human symbols even where the study used another organism, and not in the table's order.

Column: 12896_2018_414_MOESM1_ESM.xlsx-MSC_all-Gene
Caption: Categorized identified proteins in both young and old constructs proteins are presented in Fig. **1**  All proteins identified by PEAKS in young and old tendon-derived TEC with correpsonding cellular sublocations defined by IPA and Matrisome Project. (XLSX 57 kb)
Genes (807): A2M, ABI1, ACADM, ACIN1, ACO2, ACTB, ACTG2, ACTN1, ACTN3, ACTN4, ACTR1A, ACTR1B, ACTR2, ACTR3, ADAMTSL4, ADD1, AEBP1, AFP, AHNAK, AHNAK2, AHSG, AIMP1, AK2, AKR1A1, AKR1B1, ALB, ALDOA, ALDOC, ALYREF, ANXA1, ANXA11, ANXA2, ANXA4, ANXA5, ANXA6, ANXA7, ANXA8L1, APBB2, APEX1, ARCN1, ARFGAP2, ARFGAP3, ARG2, ARHGDIA, ARHGEF2, ARHGEF7, ARPC1B, ASPN, ASPSCR1, ATIC, ATP1A1, ATP2A2, ATP2B4, ATP5F1A, ATP5F1B, ATP5F1D, ATP5IF1, ATP6V1B2, ATXN2, ATXN2L, BAG3, BANF1, BCL2L2-PABPN1, BCLAF1, BGN, BMP1, BSG, C1QBP, C1QTNF3, C1orf198, C3, C4B, C7, C9, CALD1, CALR, CALU, CANX, CAP1, CAPG, CARHSP1, CARMIL1, CAST, CAT, CAV1, CBX1, CBX3, CCAR1, CCDC6, CCDC80, CCN2, CCN5, CCT2, CCT3, CCT4, CCT5, CCT7, CD2AP, CD44, CD46, CDC5L, CDH11, CDH13, CEP170, CFB, CFL1, CFL2, CHCHD2, CHCHD3, CHMP4B, CHRDL1, CILP, CISD2, CKAP4, CLINT1, CLTA, CLTB, CLTC, CLU, CNBP, CNN1, CNN3, CNOT12, CNPY2, COL11A1, COL12A1, COL14A1, COL15A1, COL18A1, COL1A1, COL1A2, COL2A1, COL3A1, COL4A1, COL4A2, COL5A1, COL5A2, COL6A1, COL6A2, COL6A3, COL7A1, COL8A1, COMP, COPA, COPB2, COPE, COPG1, CORO1B, CORO1C, COTL1, COX4I1, COX5B, CRABP1, CRK, CRLF1, CRYAB, CSDE1, CSPG4, CSRP1, CSRP2, CSTB, CTHRC1, CTNNA1, CTNND1, CTSB, CTSV, CTTN, CYCS, DAZAP1, DBI, DBN1, DBNL, DCN, DDOST, DDX1, DDX17, DDX23, DDX39B, DDX3X, DDX42, DDX5, DES, DHX15, DKC1, DKK1, DLAT, DLD, DLST, DNAJA1, DNAJB1, DNM2, DPT, DPYSL2, DPYSL3, DSTN, DYNC1I2, DYNC1LI2, DYNC2H1, ECM1, EDF1, EEF1A1, EEF1B2, EEF1D, EEF1G, EEF2, EFEMP2, EIF2A, EIF2S2, EIF3A, EIF3D, EIF3H, EIF3I, EIF4A1, EIF4A2, EIF4B, EIF4G1, EIF4H, EIF5A, EMD, EMILIN1, ENDOD1, ENO1, ENO2, ENPP1, ENSA, EPB41L2, EPRS1, ERC1, ERLEC1, ERP29, ERP44, ESM1, ETFB, EWSR1, EZR, F2, FAM120A, FAM162A, FAP, FARSA, FAU, FBL, FBLIM1, FBLN1, FBLN2, FBLN5, FBN1, FERMT2, FGB, FGG, FHL1, FHL2, FHL3, FKBP10, FKBP11, FKBP2, FKBP3, FLNA, FLNB, FLNC, FLOT1, FLOT2, FMOD, FN1, FNDC3B, FOLR2, FSCN1, FUBP1, FXR1, G3BP1, G3BP2, GALNT2, GANAB, GAPDH, GAR1, GBE1, GC, GDF6, GDI2, GFPT1, GJA1, GLG1, GLOD4, GLUD1, GNAI2, GNB1, GOLGB1, GOLIM4, GORASP2, GOT2, GRN, GSN, GSPT1, H1-2, H2AC21, H2AZ2, H3-4, H3C1, H3C13, H3C7, H4C8, HADHA, HBA1, HBD, HCFC1, HDGF, HDLBP, HGS, HINT2, HIP1, HK1, HMGB1, HMGB2, HNRNPA1, HNRNPA2B1, HNRNPA3, HNRNPAB, HNRNPC, HNRNPD, HNRNPDL, HNRNPH1, HNRNPH3, HNRNPK, HNRNPL, HNRNPM, HNRNPR, HNRNPU, HNRNPUL1, HNRNPUL2, HP1BP3, HSP90AA1, HSP90AB1, HSP90B1, HSPA1B, HSPA4, HSPA5, HSPA8, HSPB1, HSPB6, HSPD1, HSPE1, HSPG2, HTRA1, HTRA3, HYOU1, IGLL1, IK, IL11, ILF3, IMMT, INS, IQGAP1, IRF2BPL, ISG15, ITGA1, ITGA3, ITGA5, ITGAV, ITGB1, ITGB3, ITGB5, ITIH2, ITIH3, JCAD, KARS1, KHDRBS1, KHSRP, KIF5B, KRT1, KRT10, KRT5, KTN1, LAD1, LAMB1, LAMC1, LAP3, LARP1, LASP1, LDHA, LDHB, LGALS1, LGALS3, LIMA1, LMAN1, LMCD1, LMNA, LMNB1, LMNB2, LMOD1, LNPK, LOX, LOXL1, LOXL3, LPP, LRP1, LRRC59, LSM14A, LSM3, LTBP1, LTBP2, LUC7L2, LUM, MAGED2, MAN2B1, MAP1A, MAP1B, MAP4, MAP7D1, MAPRE1, MATR3, MBNL1, MCRIP1, MDH1, MDH2, MECP2, MESD, MFAP2, MFGE8, MIF, MKRN2, MPRIP, MRC2, MSN, MT-ATP8, MT-CO2, MT1B, MT1X, MTAP, MTDH, MTHFD1, MVP, MXRA5, MYDGF, MYH10, MYH11, MYH9, MYL12A, MYL6, MYO1C, MYO1D, MYOF, NANS, NARS1, NDUFB4, NDUFS4, NDUFS5, NDUFS6, NDUFV2, NEXN, NFATC1, NFATC4, NID2, NME1-NME2, NOLC1, NONO, NOP2, NOP56, NOP58, NPC2, NPM1, NPTN, NSFL1C, NT5E, NUCB1, NUCB2, NUCKS1, NUCLEOLIN, NUDT9, NUFIP2, NUMA1, NUP153, OAT, OXSR1, P4HA1, P4HA2, P4HB, PA2G4, PABPC1, PABPC4, PAICS, PAK2, PALLD, PALM2AKAP2, PAPSS1, PAPSS2, PARK7, PAWR, PC, PCBP1, PCK2, PCMT1, PCNP, PCOLCE, PDAP1, PDHA1, PDHX, PDIA3, PDIA4, PDIA6, PDLIM1, PDLIM2, PDLIM3, PDLIM4, PDLIM5, PDLIM7, PDXK, PEBP1, PEF1, PFN1, PGK1, PGRMC1, PHB1, PHB2, PHLDB1, PICALM, PIP5K1A, PKM, PLAUR, PLEC, PLEKHO2, PLG, PLOD1, PLOD2, PLS3, POLDIP3, PPIA, PPIB, PPIC, PPP1R12A, PPP1R18, PPP2CA, PPP2CB, PRDX1, PRDX4, PRDX6, PRELP, PREP, PRKAA1, PRKCSH, PRPF40A, PRPF6, PRRC2C, PSIP1, PSMA3, PSMA6, PSMA8, PSMB6, PSMC1, PSMC2, PSMC3, PSMD2, PSPC1, PTBP1, PTGES, PTGES3, PTK7, PTN, RAB11B, RAB11FIP5, RAB1A, RAB1B, RAD23B, RAN, RAP1A, RAP1B, RBBP4, RBBP7, RBM3, RBM39, RBM8A, RBMS1, RBMX, RCC1, RCN3, RDX, RELA, RGPD5, RHOC, RPL10, RPL10A, RPL11, RPL12, RPL13, RPL13A, RPL14, RPL15, RPL17, RPL18, RPL18A, RPL19, RPL21, RPL22, RPL23A, RPL24, RPL26, RPL27, RPL27A, RPL28, RPL29, RPL3, RPL31, RPL34, RPL35, RPL35A, RPL36AL, RPL37A, RPL38, RPL4, RPL5, RPL6, RPL7, RPL7A, RPL8, RPL9, RPN1, RPN2, RPS10, RPS11, RPS13, RPS14, RPS15A, RPS16, RPS17, RPS19, RPS2, RPS20, RPS23, RPS24, RPS26, RPS27A, RPS28, RPS3, RPS3A, RPS4X, RPS5, RPS6, RPS7, RPS8, RPS9, RRBP1, RRS1, RSL1D1, RTCB, RUNX1, RUVBL2, SAFB, SARNP, SART3, SCAMP1, SCAMP3, SDF2, SDHA, SEC23A, SEC24A, SEC24C, SEC24D, SEC31A, SELENBP1, SEPTIN11, SEPTIN7, SEPTIN9, SERBP1, SERPINC1, SERPINE1, SERPINE2, SERPINH1, SET, SF1, SF3A1, SF3B1, SF3B2, SFPQ, SFXN3, SH3BGRL, SH3BGRL3, SH3KBP1, SH3PXD2B, SHMT2, SLC2A1, SLC2A3, SLC39A7, SMTN, SND1, SNRNP70, SNRPB, SNRPB2, SNRPD1, SNRPD2, SNRPD3, SNRPG, SNRPN, SNW1, SNX5, SOD1, SOD2, SORBS2, SORBS3, SPATS2L, SRPRA, SRRM2, SRRT, SRSF1, SRSF10, SRSF3, SRSF4, SRSF6, SRSF7, SSR4, STIP1, STMN1, STT3B, SUB1, SUCLG1, SYNCRIP, SYNM, SYNPO, SYNPO2, TAF15, TAGLN, TAGLN2, TARS1, TBCA, TBCB, TCERG1, TES, TF, TFG, TGFB1I1, TGFB3, TGFBI, TGM2, THBS1, THBS2, THRAP3, THSD4, THY1, THYN1, TIMM10, TIMP1, TINAGL1, TJP1, TKT, TLN1, TMED10, TMED9, TMEM43, TMPO, TMSB10, TMSB4X, TNC, TNS1, TPI1, TPM1, TPM2, TPM3, TPM4, TPR, TPT1, TRA2B, TUBA1A, TUBB, TUBB2B, TUBB4A, TUBB6, TUFM, TWF1, TXN, TXNDC17, TXNDC5, U2AF1, U2AF2, UBA1, UBAP2L, UBE2M, UCHL1, UGDH, UGGT1, UPP1, UQCRC1, UQCRH, VAPB, VASP, VCAN, VCL, VCP, VDAC1, VDAC2, VIM, VPS13D, VTN, VWF, WASF2, WASHC2A, WASL, WDR1, WDR77, WNT5B, XPNPEP1, YAP1, YBX1, YBX3, YWHAB, YWHAQ, YWHAZ, ZC3H15, ZRANB2, ZYX
